Gene lists read by software from the paper's tables and supplementary files (Rummagene). Names were converted to human gene symbols, whatever the organism studied; row order is not kept.

Genes (517): A1BG, A2M, A2ML1, ABI3BP, ACTA1, ACTB, ACTBL2, ACTN1, ACTN4, ADAM12, ADAMTS1, ADAMTSL4, AFM, AFP, AGRN, AGT, AHNAK, AHSG, ALCAM, ALDH1A1, ALDOA, ALDOC, ALPP, AMBP, AMY1A, ANGPTL2, ANPEP, ANXA1, ANXA2, ANXA3, ANXA4, ANXA5, AOC1, APOA1, APOA2, APOA4, APOB, APOC3, APOD, APOE, APOH, APOL1, ARG1, ARHGDIB, ARSA, ASAH1, ATRN, AXL, AZGP1, B4GALT1, BASP1, BCAT1, BLMH, BLVRB, BPIFA1, BPIFB1, BPIFB2, BPIFB4, BROX, BTD, C16orf89, C1R, C1RL, C1S, C2, C3, C4A, C4BPA, C5, C6, C6orf58, C7, C8A, C8B, C8G, C9, CA1, CA2, CA6, CADM1, CADM4, CALM1, CALML3, CALML5, CALR, CALU, CAP1, CAPG, CAPNS1, CASP14, CAST, CAT, CCN2, CCN3, CD109, CD14, CD163, CD248, CD44, CD55, CD59, CD81, CD9, CDH1, CDH11, CDH2, CDSN, CEACAM5, CFB, CFD, CFH, CFHR1, CFHR2, CFI, CFL1, CHI3L1, CHI3L2, CHRDL1, CILP2, CKB, CLEC3B, CLSTN1, CLU, CNDP1, COL12A1, COL15A1, COL18A1, COL1A1, COL1A2, COL2A1, COL3A1, COL4A2, COL5A1, COL5A2, COL5A3, COL6A1, COL6A3, COLEC12, COMP, COTL1, CP, CPA4, CPB2, CPM, CPN2, CRISP3, CRNN, CRTAC1, CSF1, CSH2, CST2, CST3, CST6, CSTA, CSTB, CTBS, CTRB1, CTRC, CTSB, CTSC, CTSD, CTSH, CTSZ, CUBN, CUTA, DAG1, DBI, DCN, DKK3, DLK1, DMBT1, DNASE1, DPP3, DPT, DSC2, DSG1, DSG2, DSG3, DSP, ECM1, EEF1A1, EFEMP1, EGF, ENDOD1, ENO1, ENO2, ENPP2, EPPK1, EPS8L2, EPYC, ERO1A, EZR, F11R, F12, F2, F9, FABP5, FAM3C, FAM3D, FBLN1, FBLN2, FBN1, FCGBP, FETUB, FGA, FGB, FGG, FLNA, FLT1, FMOD, FN1, FOLR1, FREM2, FSTL1, FSTL3, FUCA2, GAA, GAPDH, GC, GDF15, GDI1, GDI2, GGCT, GGH, GKN1, GLOD4, GM2A, GNS, GOLM1, GOT1, GPC4, GPI, GPRC5A, GPX3, GSN, GSTP1, H2AC20, HABP2, HBB, HBD, HBG1, HEBP2, HEXB, HMCN1, HP, HPR, HPX, HRG, HSP90AA1, HSP90B1, HSPA1B, HSPA5, HSPA8, HSPB1, HSPG2, ICAM1, IGFALS, IGFBP1, IGFBP2, IGFBP3, IGFBP4, IGFBP5, IGFBP6, IGFBP7, IGLL5, IL1R2, IL1RN, IL33R, ISLR, ISM2, IST1, ITIH1, ITIH2, ITIH3, ITIH4, IVL, JUP, KLK11, KLK8, KLKB1, KNG1, KPRP, KRT1, KRT10, KRT13, KRT14, KRT18, KRT19, KRT3, KRT4, KRT9, LALBA, LCN1, LCN15, LCN2, LCP1, LDHA, LDHB, LGALS1, LGALS3BP, LIPF, LMAN2, LMNA, LPO, LRG1, LTA4H, LTBP1, LTBP2, LTF, LUM, LYPD3, LYVE1, LYZ, MAN1A1, MARCKS, MASP2, MDH1, MMP2, MPO, MSLN, MSN, MST1, MUC1, MUC16, MUC2, MUC4, MUC5AC, MUC5B, MXRA8, MYH9, NAGLU, NAPSA, NCAM1, NECTIN3, NGFR, NID1, NID2, NOTUM, NPC2, NPEPPS, NRP2, NUCB1, NUCB2, OGN, ORM1, ORM2, P4HB, PAEP, PAM, PAPLN, PAPPA, PAPPA2, PARK7, PCOLCE, PDCD6IP, PDIA3, PDIA6, PEBP1, PEBP4, PFN1, PGAM1, PGC, PGD, PGK1, PGLYRP1, PGLYRP2, PGM1, PI16, PIGR, PIP, PKM, PLG, PLS3, PLTP, PNP, PON1, POSTN, PPIA, PPL, PRCP, PRDX1, PRDX2, PRDX5, PRDX6, PRG2, PRKCSH, PRL, PROM1, PROS1, PROZ, PRR4, PRSS8, PSAP, PSG1, PSG11, PSG2, PSG4, PSG5, PSG6, PSG9, PSMA4, PTGDS, PYCARD, PYGL, PZP, QPCT, QSOX1, RBP4, RCN1, RDX, RNASE1, RNASE2, RNASET2, RNH1, ROBO4, S100A11, S100A16, S100A7, S100A8, S100A9, SBSN, SCGB1A1, SCGB3A1, SCGB3A2, SCUBE2, SDCBP, SELL, SEMA7A, SERPINA1, SERPINA12, SERPINA3, SERPINA4, SERPINA5, SERPINA6, SERPINA7, SERPINB1, SERPINB12, SERPINB13, SERPINB2, SERPINB3, SERPINB4, SERPINB5, SERPINB6, SERPINB7, SERPINC1, SERPIND1, SERPINE1, SERPINE2, SERPINF1, SERPINF2, SERPING1, SFN, SFTPA1, SFTPB, SFTPD, SH3BGRL3, SHBG, SHISA5, SLC34A2, SLPI, SLURP1, SOD1, SOD3, SPARC, SPARCL1, SPINK5, SPP1, SPRR1A, SPRR1B, SPRR3, STC2, STOM, SUSD2, TAC3, TAGLN, TAGLN2, TCN1, TF, TFF2, TGFBI, TGM2, TGM3, THBS1, TIMP1, TIMP2, TKT, TNC, TNFRSF14, TNXB, TPI1, TPM3, TPM4, TPP1, TPT1, TTR, TUBA3C, TUBB2A, TWSG1, UBA1, UBA52, UBE2L3, UMOD, VASN, VCAM1, VCL, VIM, VMO1, VNN1, VTN, WFDC2, YWHAB, YWHAE, YWHAG, YWHAH, YWHAQ, YWHAZ, ZG16B
Column: ao4c09451_si_002.xlsx-Table_S1-Unnamed_14

Genes (349): A1BG, A2M, A2ML1, ABI3BP, ACTB, ACTG2, ACTN4, AFM, AFP, AGRN, AGT, AHSG, ALB, ALDOA, AMBP, AMY1A, ANPEP, ANXA1, ANXA2, ANXA4, ANXA5, AOC1, APOA1, APOA2, APOA4, APOB, APOD, APOH, ARG1, ARHGDIB, ATRN, AXL, AZGP1, B2M, BLMH, BLVRB, BPIFA1, BPIFB1, BPIFB2, BTD, C1R, C1RL, C1S, C2, C3, C4A, C5, C6, C6orf58, C7, C8A, C8B, C8G, C9, CA1, CA2, CA3, CADM1, CALM1, CALML5, CALR, CASP14, CAT, CCN2, CCN3, CD14, CD163, CD248, CD44, CD55, CD59, CD81, CD9, CDH1, CDH11, CDH13, CFB, CFD, CFI, CFL1, CHI3L1, CLEC3B, CLU, CNDP1, COL18A1, COL1A1, COL1A2, COL2A1, COL3A1, COL5A1, COL6A1, COL6A3, COMP, CP, CPB2, CPM, CRISP3, CRNN, CRP, CRTAC1, CSH2, CSPG4, CST3, CST6, CSTB, CTSB, CTSD, CTSH, DAG1, DCN, DMBT1, DPT, DSC2, DSG1, DSP, ECM1, EFEMP1, ENO1, ENPP2, ESAM, EZR, F2, FABP5, FAM3C, FBLN1, FBLN2, FCGBP, FETUB, FGA, FLG, FLG2, FLT1, FN1, FOLR1, FSTL1, FSTL3, GAPDH, GC, GDI1, GGCT, GM2A, GOLM1, GPI, GPRC5A, GPX3, GSN, GSTP1, H2AC20, H2BC21, HABP2, HBB, HBD, HBG2, HEXB, HPX, HRG, HSPA1B, HSPA5, HSPA8, HSPB1, HSPG2, ICAM1, IGFALS, IGFBP1, IGFBP2, IGFBP3, IGFBP4, IGFBP5, IGFBP6, IGFBP7, IGLL5, IL1RN, IL33R, ISLR, ISM2, ITIH1, ITIH2, ITIH3, ITIH4, IVL, KLK11, KLKB1, KNG1, KRT1, KRT10, KRT13, KRT14, KRT16, KRT18, KRT2, KRT31, KRT4, KRT5, KRT6A, KRT7, KRT78, KRT8, KRT9, LALBA, LAMP2, LCN1, LCN2, LCP1, LDHA, LDHB, LGALS3BP, LMAN2, LPL, LPO, LRG1, LTBP1, LTF, LUM, LYPD3, LYVE1, LYZ, MASP2, MMP2, MSLN, MSN, MUC1, MUC16, MUC2, MUC5AC, MUC5B, NAPSA, NID1, NID2, NOTUM, NPC2, NUCB1, ORM1, ORM2, P4HB, PAEP, PAPPA, PAPPA2, PDIA3, PEBP1, PEBP4, PFN1, PGAM1, PGK1, PGLYRP2, PI16, PIGR, PIP, PKM, PLG, PLS3, PON1, POSTN, PPIA, PRDX1, PRDX2, PRG2, PRL, PROCR, PROM1, PROS1, PSAP, PSCA, PSG1, PSG11, PSG2, PSG4, PSG6, PSG9, PTGDS, PVR, PZP, QPCT, QSOX1, RBP4, RNASE1, RNASE2, RNASET2, S100A11, S100A4, S100A7, S100A8, S100A9, SBSN, SCGB1A1, SCGB3A2, SDCBP, SERPINA1, SERPINA12, SERPINA3, SERPINA4, SERPINA5, SERPINA6, SERPINA7, SERPINB1, SERPINB12, SERPINB13, SERPINB2, SERPINB3, SERPINC1, SERPIND1, SERPINE1, SERPINE2, SERPINF1, SERPINF2, SERPING1, SFN, SFTPA1, SFTPB, SFTPD, SH3BGRL3, SHBG, SLPI, SOD1, SOD3, SPARC, SPARCL1, SPP1, SPRR3, SUSD2, TAGLN, TAGLN2, TALDO1, TCN1, TF, TFF2, TGFBI, TGM3, THBS1, TIMP1, TIMP2, TKT, TNC, TNXB, TPI1, TPM4, TTR, TXN, UBA52, UMOD, VASN, VIM, VTN, WFDC2, YWHAB, YWHAE, YWHAG, YWHAQ, YWHAZ, ZG16B
Column: ao4c09451_si_002.xlsx-Table_S2-Unnamed_20

Genes (321): A1BG, A2M, A2ML1, ABI3BP, ACTB, ACTG2, AFM, AFP, AGT, AHSG, ALB, ALDOA, AMBP, AMY1A, ANPEP, ANXA1, ANXA2, ANXA4, ANXA5, AOC1, APOA1, APOA2, APOA4, APOB, APOD, APOH, ARG1, ARHGDIB, ATRN, AXL, AZGP1, BLMH, BLVRB, BPIFA1, BPIFB1, BPIFB2, BTD, C1S, C3, C5, C6, C6orf58, C7, C8A, C8B, C8G, C9, CA1, CA2, CA3, CADM1, CALM1, CALML5, CALR, CASP14, CAT, CCN2, CCN3, CD14, CD163, CD248, CD44, CD55, CD59, CD81, CD9, CDH1, CDH11, CDH13, CFI, CFL1, CHI3L1, CLEC3B, CLU, CNDP1, COL18A1, COL1A1, COL1A2, COL2A1, COL3A1, COL5A1, COL6A1, COL6A3, COMP, CP, CPB2, CPM, CRISP3, CRNN, CRP, CRTAC1, CSH2, CSPG4, CST3, CST6, CSTB, CTSD, CTSH, DAG1, DCN, DMBT1, DPT, DSC2, DSG1, DSP, ECM1, EFEMP1, ENO1, ENPP2, ESAM, EZR, F2, FABP5, FAM3C, FBLN1, FBLN2, FETUB, FGA, FLG, FLG2, FLT1, FOLR1, FSTL1, FSTL3, GAPDH, GC, GDI1, GGCT, GM2A, GOLM1, GPI, GPRC5A, GPX3, GSN, GSTP1, H2AC20, H2BC21, HABP2, HBB, HBD, HBG2, HEXB, HPX, HRG, HSPA5, HSPA8, HSPB1, HSPG2, ICAM1, IGFALS, IGFBP1, IGFBP2, IGFBP3, IGFBP4, IGFBP5, IGFBP6, IGFBP7, IGLL5, IL1RN, IL33R, ISM2, ITIH1, ITIH2, ITIH3, ITIH4, IVL, KLKB1, KNG1, KRT1, KRT10, KRT13, KRT14, KRT16, KRT18, KRT2, KRT4, KRT5, KRT6A, KRT7, KRT78, KRT8, KRT9, LALBA, LAMP2, LCN1, LCN2, LCP1, LDHB, LGALS3BP, LMAN2, LPL, LPO, LRG1, LTBP1, LTF, LUM, LYPD3, LYVE1, LYZ, MASP2, MMP2, MSN, MUC1, MUC16, MUC5B, NAPSA, NID1, NID2, NOTUM, NPC2, NUCB1, ORM1, ORM2, P4HB, PAEP, PAPPA, PAPPA2, PDIA3, PEBP1, PEBP4, PFN1, PGAM1, PGK1, PGLYRP2, PI16, PIGR, PIP, PKM, PLG, PLS3, PON1, POSTN, PPIA, PRDX1, PRDX2, PRG2, PRL, PROCR, PROM1, PROS1, PSAP, PSCA, PSG1, PSG11, PSG2, PSG4, PSG6, PSG9, PTGDS, PVR, PZP, QPCT, QSOX1, RBP4, RNASE1, RNASE2, RNASET2, S100A11, S100A4, S100A7, S100A8, S100A9, SBSN, SCGB1A1, SCGB3A2, SDCBP, SERPINA1, SERPINA12, SERPINA3, SERPINA4, SERPINA5, SERPINA7, SERPINB1, SERPINB13, SERPINB2, SERPINB3, SERPINC1, SERPIND1, SERPINE1, SERPINF1, SERPING1, SFN, SFTPA1, SFTPB, SFTPD, SH3BGRL3, SHBG, SLPI, SOD1, SOD3, SPARC, SPARCL1, SPP1, SPRR3, SUSD2, TAGLN, TAGLN2, TALDO1, TCN1, TF, TFF2, TGFBI, TGM3, THBS1, TIMP1, TIMP2, TKT, TNC, TPI1, TPM4, TTR, TXN, UBA52, UMOD, VIM, VTN, WFDC2, YWHAB, YWHAG, YWHAQ, YWHAZ
Column: ao4c09451_si_002.xlsx-Table_S2-Unnamed_22

Genes (492): A1BG, A2M, A2ML1, ABI3BP, ACTA1, ACTB, ACTN1, ACTN4, ADAM12, ADAMTS1, AFM, AFP, AGRN, AGT, AHNAK, AHSG, ALB, ALCAM, ALDOA, ALDOC, ALPP, AMBP, AMY1A, ANGPTL2, ANPEP, ANXA1, ANXA2, ANXA4, ANXA5, AOC1, APOA1, APOA2, APOA4, APOB, APOC1, APOD, APOE, APOH, APP, ARG1, ARHGDIB, ASAH1, ATRN, AXL, AZGP1, B2M, B4GALT1, BCAM, BLMH, BLVRB, BPIFA1, BPIFB1, BPIFB2, BPIFB4, BTD, C1R, C1RL, C1S, C2, C3, C4A, C5, C6, C6orf58, C7, C8A, C8B, C8G, C9, CA1, CA2, CA3, CADM1, CALM1, CALML3, CALML5, CALR, CALU, CANT1, CAPS, CASP14, CAST, CAT, CCN2, CCN3, CD109, CD14, CD163, CD248, CD300LG, CD44, CD55, CD59, CD81, CD9, CDH1, CDH11, CDH13, CDH2, CFB, CFD, CFI, CFL1, CHI3L1, CHI3L2, CHRDL1, CIB1, CILP2, CLCA1, CLEC3B, CLU, CNDP1, COL12A1, COL15A1, COL18A1, COL1A1, COL1A2, COL2A1, COL3A1, COL4A2, COL5A1, COL6A1, COL6A3, COLEC12, COMP, CP, CPB2, CPM, CRISP3, CRNN, CRP, CRTAC1, CSF1, CSF1R, CSH2, CSPG4, CST2, CST3, CST6, CSTA, CSTB, CTBS, CTSB, CTSD, CTSH, CTSL, CTSS, CTSZ, DAG1, DCN, DKK3, DMBT1, DPP4, DPT, DSC1, DSC2, DSG1, DSG2, DSG3, DSP, ECM1, EFEMP1, EGF, ENO1, ENPP2, EPS8L2, ESAM, EZR, F10, F2, FABP5, FAM3C, FBLN1, FBLN2, FBN1, FCGBP, FCGR3A, FCGR3B, FCN2, FETUB, FGA, FKBP1A, FLG, FLG2, FLNA, FLNB, FLT1, FN1, FOLR1, FREM2, FSTL1, FSTL3, GAPDH, GC, GDI2, GGCT, GGH, GM2A, GNB1, GNB2, GNS, GOLM1, GPI, GPRC5A, GPX3, GSN, GSTP1, H2AC20, H2BC18, HABP2, HBB, HBD, HBG2, HDGF, HEXA, HEXB, HMCN1, HP, HPX, HRG, HSPA1B, HSPA5, HSPA8, HSPB1, HSPG2, ICAM1, IGFALS, IGFBP1, IGFBP2, IGFBP3, IGFBP4, IGFBP5, IGFBP6, IGFBP7, IGLL5, IL1R2, IL1RAP, IL1RN, IL33R, IL6ST, ISLR, ISM2, IST1, ITIH1, ITIH2, ITIH3, ITIH4, ITIH5, IVL, JUP, KLK11, KLK5, KLK8, KLKB1, KNG1, KRT1, KRT10, KRT13, KRT14, KRT15, KRT16, KRT17, KRT18, KRT19, KRT2, KRT31, KRT35, KRT4, KRT5, KRT6A, KRT7, KRT77, KRT78, KRT8, KRT80, KRT86, KRT9, LALBA, LAMP2, LCAT, LCN1, LCN2, LCP1, LDHA, LDHB, LGALS3BP, LIPF, LMAN2, LMNA, LPL, LPO, LRG1, LTA4H, LTBP1, LTBP2, LTBP4, LTF, LUM, LYPD3, LYVE1, LYZ, MASP2, MDH1, MGAM, MMP2, MMP7, MPO, MSLN, MSN, MST1, MUC1, MUC16, MUC2, MUC5AC, MUC5B, MXRA8, MYH9, NAPSA, NECTIN2, NID1, NID2, NME2, NOTUM, NPC2, NPEPPS, NUCB1, NUCB2, NUTF2, OMD, ORM1, ORM2, P4HB, PAEP, PAPPA, PAPPA2, PARK7, PCOLCE, PDCD6IP, PDIA3, PDIA6, PEBP1, PEBP4, PFN1, PGAM1, PGC, PGK1, PGLYRP2, PI16, PIGR, PIK3IP1, PIP, PKM, PLG, PLS3, PLTP, PNP, PON1, POSTN, PPIA, PPIB, PPL, PRDX1, PRDX2, PRDX6, PRG2, PRKCSH, PRL, PROCR, PROM1, PROS1, PSAP, PSCA, PSG1, PSG11, PSG2, PSG3, PSG4, PSG6, PSG9, PSMA4, PSMA6, PTGDS, PTPRG, PVR, PZP, QPCT, QSOX1, RAB10, RAC3, RBP4, RCN1, REG1A, RNASE1, RNASE2, RNASET2, ROBO4, S100A11, S100A4, S100A7, S100A8, S100A9, S100P, SBSN, SCGB1A1, SCGB3A2, SCUBE2, SDC4, SDCBP, SECTM1, SELENBP1, SELL, SEMA7A, SERPINA1, SERPINA12, SERPINA3, SERPINA4, SERPINA5, SERPINA6, SERPINA7, SERPINB1, SERPINB12, SERPINB13, SERPINB2, SERPINB3, SERPINB6, SERPINB7, SERPINC1, SERPIND1, SERPINE1, SERPINE2, SERPINF1, SERPINF2, SERPING1, SFN, SFTPA1, SFTPB, SFTPD, SH3BGRL, SH3BGRL3, SHBG, SLPI, SOD1, SOD2, SOD3, SPARC, SPARCL1, SPINK5, SPINT1, SPON2, SPP1, SPRR3, STOM, SUSD2, TACSTD2, TAGLN, TAGLN2, TALDO1, TCN1, TF, TFF2, TGFBI, TGM3, THBS1, THY1, TIMP1, TIMP2, TKT, TNC, TNFRSF14, TNXB, TPI1, TPM4, TTN, TTR, TXN, TXNDC5, UBA52, UBE2L3, UMOD, VASN, VCAM1, VCAN, VIM, VMO1, VTN, WFDC2, YWHAB, YWHAE, YWHAG, YWHAQ, YWHAZ, ZG16B
Column: ao4c09451_si_002.xlsx-Table_S3-Unnamed_15

Paper: PMC11865990
